Paper: PMC8111910 (part 2 of 2)
Gene lists read by software from the paper's tables and supplementary files (Rummagene). Names were converted to human gene symbols, whatever the organism studied; row order is not kept.

Column: 13073_2021_885_MOESM7_ESM.xlsx-PC-P1-gene
Genes (1870): AASDH, ABCA3, ABHD18, ABT1, ACAA1, ACADVL, ACKR1, ACOT13, ACP3, ACTB, ACTG1, ACTR3, ADAM15, ADAMTS9, ADAR, ADCY5, ADGRE5, ADGRG1, ADGRV1, ADH5, ADIRF, ADRM1, AFG3L2, AGPAT2, AGR2, AGRN, AHNAK, AHSA1, AK2, AKIRIN1, AKNAD1, AKT1S1, AKT2, AKTIP, ALAD, ALG11, ALG13, ALKBH5, ALKBH6, AMFR, AMZ2, ANG, ANGPT2, ANGPTL2, ANKAR, ANKRD10, ANKRD37, ANKRD39, ANKRD44, ANKS1B, ANP32E, ANPEP, ANXA11, ANXA2, ANXA3, ANXA7, AOC3, AP1M1, AP2A1, AP2A2, AP4B1, APEX1, APH1B, APOD, APOE, APOL4, AQP3, ARAP1, ARB2A, ARC, ARF4, ARF6, ARFGAP2, ARFGEF2, ARG2, ARHGAP24, ARHGAP26, ARHGAP27, ARHGAP4, ARHGAP9, ARHGEF1, ARHGEF16, ARHGEF4, ARHGEF7, ARID5A, ARIH1, ARL10, ARL4A, ARMCX2, ARMCX3, ARSD, ASB3, ASF1A, ASH1L, ASMTL, ASS1, ASXL1, ASXL2, ATAD3A, ATF3, ATF4, ATF6, ATG12, ATG4B, ATP10D, ATP1A1, ATP1B3, ATP23, ATP2A2, ATP5F1B, ATP5IF1, ATP5MG, ATP5MK, ATP6AP1, ATP6V1B2, ATP6V1F, ATP6V1G1, ATP6V1H, ATP8A1, ATPSCKMT, AUH, AUP1, AUTS2, AVIL, AZGP1, AZIN2, B4GALT4, BABAM2, BACE1, BACE2, BAG3, BASP1, BAX, BAZ2B, BCAM, BCAP31, BCAS3, BCL2A1, BCL2L12, BCL2L13, BCL7B, BEX3, BFAR, BGN, BID, BIN1, BIRC6, BLCAP, BLOC1S1, BLOC1S6, BLTP1, BLVRA, BLVRB, BMAL1, BMS1, BNIP3L, BOD1L1, BOLA3, BPHL, BRD2, BRD4, BRMS1, BROX, BRSK1, BSG, BST2, BTG1, BTG2, BTG3, BUB3, C12orf57, C19orf12, C19orf53, C19orf73, C1R, C1orf35, C1orf52, C2orf68, C3, C6orf47, C6orf62, CA2, CACYBP, CALCOCO1, CALD1, CALR, CAMKK2, CAMKMT, CAMLG, CAPN2, CAPZA2, CARD8, CASC3, CATSPER2, CATSPERB, CAV1, CAV2, CBLB, CC2D1A, CCDC117, CCDC124, CCDC137, CCDC157, CCDC181, CCDC50, CCDC80, CCK, CCL20, CCL4, CCL4L2, CCL5, CCN1, CCN4, CCNI, CCNL1, CCNL2, CCR9, CCS, CCT4, CCT7, CD151, CD177, CD200, CD3E, CD47, CD55, CD6, CD69, CD7, CD74, CD81, CD82, CD83, CDC14B, CDC37L1, CDC42EP3, CDH13, CDIP1, CDIPT, CDK2AP2, CDK5RAP3, CDKN1A, CDKN1C, CDKN2A, CDKN2AIP, CDO1, CEBPB, CEBPD, CEMIP2, CENPC, CEP131, CEP290, CEP63, CEP97, CERS4, CETN3, CFAP20, CFD, CGAS, CGNL1, CHCHD6, CHD6, CHFR, CHGB, CHID1, CHMP1A, CHMP1B, CHMP7, CHPT1, CHRDL1, CHRNE, CHST2, CIAO2B, CIAPIN1, CIP2A, CITED2, CKLF, CKS2, CLASRP, CLCN7, CLDN3, CLDN4, CLDN7, CLDND1, CLEC3B, CLK1, CLMN, CLSTN1, CLU, CMAS, CMBL, CMIP, CMTM3, CNBP, CNN2, CNOT2, CNOT4, CNTN4, COA1, COL13A1, COL1A1, COL23A1, COL6A3, COL9A1, COMMD1, COMMD6, COMMD7, COMMD9, COPS7A, COPS8, CORO1A, CORO1B, CORO1C, COTL1, COX5B, COXFA4, CPD, CPE, CREB3L2, CREM, CRTC3, CRY1, CSF1, CSF1R, CSKMT, CSNK1D, CSNK1E, CSNK1G3, CSPP1, CSRNP1, CSRP1, CST3, CST5, CST7, CSTA, CSTF2, CTNNBIP1, CTNND1, CTSD, CUL2, CWC27, CWF19L2, CXCL1, CXCL13, CXCL16, CXCL17, CXCL3, CXXC1, CYB561D2, CYBA, CYCS, CYP27A1, CYP2R1, CYP2W1, DALRD3, DAPK1, DBI, DBR1, DBT, DCAF1, DCAF10, DCAF11, DCLK1, DCP1B, DCP2, DDAH2, DDIT3, DDIT4, DDT, DDX28, DDX39A, DDX3X, DDX5, DDX60L, DEDD2, DEFB1, DENND4A, DENND4C, DENND5B, DENND6B, DERL2, DES, DFFA, DGLUCY, DHPS, DHRS4, DHRS7, DHRS7B, DIS3L2, DIXDC1, DKK3, DLST, DNAAF11, DNAJA1, DNAJB1, DNAJB14, DNAJB4, DNAJB9, DNAJC8, DNMT1, DNPH1, DOCK11, DOCK4, DOK2, DPF2, DPH7, DPP10, DPP7, DPT, DPYD, DST, DTNBP1, DUSP1, DUSP10, DUSP2, DUSP23, DUSP4, DUSP6, DYM, DYNC1H1, DYNC1LI1, DYNLL1, DYNLRB1, DZIP1L, E2F4, E2F6, EBP, ECHDC1, ECHDC2, ECHS1, EDN1, EDNRB, EEA1, EEF2, EFEMP1, EFHC1, EFHD2, EFNA1, EFNA4, EFS, EGFL7, EGLN3, EGR1, EGR2, EGR3, EHD1, EHF, EIF1, EIF2A, EIF2B3, EIF2S3, EIF3D, EIF3E, EIF3G, EIF3L, EIF4A1, EIF4A2, EIF4A3, EIF4E, EIF4E2, EIF4G1, EIF5, ELF3, ELN, ELOA, ELOB, ELOVL5, ELP5, EMC3, EMC8, EMD, EML4, ENDOG, ENO1, ENPP4, ENSA, ENTPD2, EPHA2, EPHA4, EPHA7, EPS8, ERC1, ERCC8, ERGIC1, ERGIC3, ERLEC1, ERMP1, ERN1, ERO1B, ERRFI1, ESCO1, ETF1, ETFDH, ETFRF1, ETS2, ETV3, EVA1B, EVA1C, EVL, EWSR1, EXTL1, EZH1, EZR, F10, F3, FABP5, FAF2, FAHD1, FAM111A, FAM114A1, FAM120A, FAM168B, FAM171A2, FAM228B, FAM24B, FAM3D, FANCM, FAR1, FARSA, FBLN1, FBLN2, FBLN5, FBXL12, FBXL5, FBXL7, FBXO16, FBXO2, FBXO21, FBXO3, FBXO32, FBXO33, FCGR1A, FCHSD1, FCSK, FDFT1, FEM1A, FEM1C, FERMT3, FHIP2B, FHL1, FHL2, FHL3, FHL5, FHOD1, FIBP, FIS1, FKBP14, FKBP15, FKBP1A, FKBP2, FKBP4, FKBP8, FLAD1, FLCN, FLNA, FLOT1, FMNL2, FN1, FNBP1L, FNDC3B, FOS, FOSB, FOSL1, FOSL2, FOXA1, FOXF1, FOXN3, FPGS, FRA10AC1, FSCN1, FSTL3, FTH1, FTL, FUCA2, FUS, FXYD3, FXYD6, G0S2, G3BP1, G3BP2, GAA, GABARAP, GABARAPL1, GABRA2, GADD45B, GADD45G, GADD45GIP1, GALNT6, GAPDH, GARIN4, GAS6, GASK1B, GATM, GBA1, GCAT, GCC2, GCDH, GDF10, GDF15, GDI1, GEM, GET4, GGH, GGPS1, GGT5, GLA, GLE1, GLIPR2, GLT8D1, GLUD1, GLUL, GMDS, GMPS, GNAI1, GNAI2, GNG5, GNPDA2, GNPTG, GOLGA2, GOLGA7, GOLGB1, GON7, GOT2, GPATCH3, GPATCH8, GPCPD1, GPHN, GPR87, GPRC5A, GRAMD1A, GRAMD4, GRINA, GSN, GSTK1, GSTM2, GSTM3, GSTO2, GSTZ1, GTF2B, GTF2F2, GTF2H2, GTF2IRD2, GTF3C6, GUK1, GXYLT1, H1-0, H1-10, H1-4, H2AC13, H2AC25, H2AJ, H2AX, H2AZ1, H2AZ2, H2BC18, H3-3B, HAAO, HAX1, HBS1L, HDAC10, HDLBP, HEBP2, HELZ, HELZ2, HERPUD1, HES4, HEXIM1, HHEX, HIF1AN, HIGD1B, HINT1, HLA-A, HLA-B, HLA-C, HLA-DRB1, HLA-DRB5, HLA-E, HLA-F, HLTF, HM13, HMBOX1, HMGCLL1, HMGCS1, HMGXB3, HNRNPA1L2, HNRNPA2B1, HNRNPD, HNRNPH1, HNRNPK, HNRNPUL1, HOPX, HOXA7, HOXD1, HPGD, HS1BP3, HSD17B13, HSF1, HSP90AA1, HSP90AB1, HSPA13, HSPA14, HSPA1A, HSPA1B, HSPA2, HSPA4, HSPA5, HSPA6, HSPA8, HSPB1, HSPB8, HSPBAP1, HSPBP1, HSPD1, HSPE1, HSPG2, HSPH1, HTATSF1, HVCN1, HYCC2, IARS1, ICAM1, ID1, ID2, ID3, ID4, IDH1, IDI1, IDS, IER2, IER5, IFI16, IFITM1, IFITM3, IFNGR1, IFRD1, IFT27, IFT57, IFT74, IGBP1, IGF1, IGFBP3, IGFBP4, IGFBP5, IGHMBP2, IL13RA1, ILF3, IMP3, INKA1, INSIG1, INTS6, IPO7, IQCJ-SCHIP1, IRAK3, IRF2BPL, IRF7, IRS2, IRX5, ISG15, ISG20, ITGA1, ITGA7, ITGAE, ITGAM, ITGB1BP1, ITGB2, ITGB7, ITM2A, ITPR1, IVNS1ABP, JAG1, JAML, JARID2, JMJD6, JUN, JUNB, KATNAL1, KCTD1, KCTD10, KCTD11, KCTD6, KCTD7, KDM4A, KDM5A, KDM5B, KDM6B, KEAP1, KHDRBS1, KHSRP, KIAA0232, KIAA0930, KIAA1549, KIF3B, KIF9, KIFC2, KIR2DL4, KLF10, KLF2, KLF3, KLF4, KLF7, KLHL15, KLHL20, KLK2, KLK3, KLK4, KLRB1, KLRC3, KPNA1, KPNA2, KRT13, KRT15, KRT17, KRT18, KRT19, KRT5, KRT7, KRT8, KRTCAP2, LAMA3, LAMA5, LAMC2, LAMP1, LAMP2, LAMTOR4, LAP3, LAPTM5, LCN2, LDHA, LDLR, LEPROTL1, LGALS1, LGALS3, LGALS3BP, LGI4, LIG1, LIPE, LIX1L, LLGL1, LMAN1, LMBR1, LMCD1, LMF2, LMNA, LMO4, LMOD1, LNPK, LPCAT2, LPCAT4, LRCH3, LRG1, LRIF1, LRP10, LRRC14, LRRC37A3, LRRC41, LRRC8A, LRRFIP2, LRRN3, LRRTM1, LSAMP, LSM1, LSM8, LSP1, LTA4H, LTBP1, LTBP3, LTBP4, LY75, LYRM7, LYRM9, LYST, LYZ, MACIR, MACO1, MACROD2, MACROH2A2, MAD2L1BP, MAF, MAFB, MAFF, MAGED2, MAGEH1, MAK16, MAN1B1, MAN2B1, MAN2C1, MAOA, MAP1LC3B, MAP1LC3B2, MAP2K3, MAP3K11, MAPK15, MAPK8, MAPK8IP3, MAPRE2, MAPRE3, MARCKS, MARCKSL1, MAT2A, MATN2, MBD1, MBOAT1, MCAM, MCCC1, MCL1, MCM7, MCRIP2, MCTS1, MDH1, MDK, MDM2, MDM4, ME3, MEA1, MEAF6, MED1, MED15, MED26, MESP1, MEST, METTL17, METTL26, MEX3B, MFAP4, MGAT1, MGAT4A, MGST1, MGST3, MICU3, MIF4GD, MKNK1, MKRN2, MLEC, MLF1, MLLT1, MLLT10, MLPH, MLX, MMACHC, MME, MMP2, MMP7, MMUT, MOAP1, MORC3, MORF4L2, MPC2, MPHOSPH6, MPRIP, MPZL1, MPZL2, MRPL19, MRPL34, MRPL40, MRPL41, MRPS15, MRPS18A, MRPS26, MRPS35, MRPS9, MS4A2, MSMB, MSMO1, MT-ATP6, MT-ATP8, MT-CO1, MT-CO2, MT-CO3, MT-CYB, MT-ND1, MT-ND2, MT-ND3, MT-ND4, MT-ND4L, MT-ND5, MT-ND6, MT1E, MT1G, MT1X, MT2A, MTA2, MTMR2, MVK, MXD1, MXD4, MXRA8, MYADM, MYC, MYL6, MYL9, MYOF, MYPOP, MZT2B, N4BP2L2, NAA40, NAA50, NADK, NAPRT, NARF, NAXE, NBDY, NBEAL1, NBPF12, NBPF19, NBR1, NCAPD3, NCBP2AS2, NCOA2, NCOA4, NCOR2, NDE1, NDN, NDRG1, NDUFA1, NDUFA12, NDUFA5, NDUFAF7, NDUFB11, NDUFB9, NDUFV2, NECAP2, NECTIN2, NEDD4L, NEDD8, NEDD9, NEFH, NEK11, NELFCD, NELL2, NEMP2, NENF, NEU1, NEURL2, NFAT5, NFATC1, NFKBIA, NFKBIB, NFKBIL1, NFKBIZ, NFXL1, NFYC, NGFR, NHERF1, NIBAN1, NICOL1, NIN, NINJ1, NIP7, NIPAL1, NIPSNAP1, NIT2, NKIRAS2, NKX3-1, NME4, NOAZFP, NOL10, NOLC1, NOP2, NOP56, NOPCHAP1, NPAT, NPC1, NPDC1, NPHP1, NPM1, NPM3, NPPC, NPY, NR1D1, NR1H2, NR3C1, NR4A1, NR4A2, NR4A3, NR6A1, NRBP1, NRDC, NRF1, NSMCE3, NSUN2, NTMT1, NUAK2, NUCB2, NUDCD3, NUDT14, NUDT15, NUDT4, NUMA1, NUP107, NUP188, NUP214, NUP42, NUP50, NUPR1, NUS1, NUTF2, NXF1, NXN, OBSL1, ODC1, ODF2, ODR4, OGA, OGFR, OGFRL1, OLFM4, OLFML3, OMA1, OR2L13, ORC2, ORC6, OSBPL5, OSBPL7, OSGEP, OSR2, OXLD1, OXR1, P2RY14, PA2G4, PABPC4, PABPN1, PAFAH1B1, PAFAH1B2, PAIP2B, PAK1, PAK1IP1, PAK4, PALS1, PAQR4, PARP14, PATL2, PAXX, PC, PCBP1, PCBP2, PCBP3, PCED1A, PCF11, PCGF5, PCOLCE2, PCSK5, PCYT2, PDCD2, PDCD5, PDCL3, PDE4DIP, PDGFRB, PDK3, PDLIM1, PDXDC1, PEBP1, PELO, PEMT, PEPD, PER1, PERP, PEX13, PFDN1, PFDN6, PFKL, PGAM1, PGGT1B, PGK1, PGLS, PGM1, PHF1, PHF20L1, PHF3, PHF5A, PHGDH, PHLDA1, PHLDA2, PI16, PIAS3, PIGR, PIGV, PIH1D1, PIKFYVE, PIM1, PIM2, PIM3, PKIG, PKNOX1, PLA2G12A, PLA2G2A, PLAAT4, PLAC9, PLD3, PLEC, PLEKHA5, PLIN3, PLK2, PLK3, PLP2, PLPP1, PLPP5, PLRG1, PLS3, PLXND1, PMEPA1, PML, PMVK, PNMT, PNP, PNPLA2, PNPT1, PNRC1, PODN, POGK, POLD4, POLE4, POLR2A, POLR2H, POLR3A, POU2F3, PPARA, PPDPF, PPIF, PPP1R10, PPP1R15A, PPP1R1B, PPP2R2A, PPP2R3C, PPP2R5D, PPP2R5E, PPP3CA, PPP3CC, PRCP, PRDM1, PRDX1, PRDX2, PREB, PRF1, PRICKLE2, PRKAB2, PRKCB, PRLR, PRMT1, PRNP, PROS1, PRP4K, PRPF3, PRPF31, PRPF8, PRPS1, PRR14, PRSS23, PRSS35, PRUNE1, PRXL2A, PRXL2C, PSAP, PSCA, PSMA3, PSMB6, PSMB8, PSMC3, PSMD2, PSMD9, PTCD3, PTDSS1, PTGDS, PTMS, PTOV1, PTP4A2, PTP4A3, PTPN12, PTPN2, PTPRJ, PTPRS, PUM2, PWP1, QTRT1, QTRT2, RAB11B, RAB13, RAB2B, RAB32, RAB35, RAB5A, RABAC1, RABEP1, RABGAP1, RAC1, RACK1, RAD50, RAI14, RALY, RAMP1, RAMP3, RAP2B, RARA, RARRES1, RASA3, RASD1, RASEF, RASGEF1B, RASGRF1, RASGRP2, RASL11B, RAVER1, RAVER2, RBBP9, RBKS, RBL1, RBL2, RBM19, RBM8A, RBP1, RBP4, RBP7, RCAN3, RCHY1, RDH11, REEP6, REPIN1, RERG, RETREG3, REXO4, RFC2, RGCC, RGS1, RGS16, RGS2, RGS5, RGS9, RHEX, RHOA, RHOB, RHOC, RHOG, RHOT1, RHOV, RILPL2, RIPK1, RIPOR2, RITA1, RLF, RMP64, RNASEK, RNASET2, RNF111, RNF130, RNF144A, RNF146, RNF167, RNF181, RNF220, RNF34, RNF4, RNF5, RNPC3, ROMO1, RPA1, RPA3, RPAIN, RPL10A, RPL19, RPL21, RPL22, RPL22L1, RPL23, RPL23A, RPL26, RPL3, RPL30, RPL31, RPL35, RPL37, RPL37A, RPL39, RPL4, RPL41, RPL6, RPL7, RPL9, RPLP0, RPRD1A, RPRM, RPS11, RPS13, RPS14, RPS15A, RPS16, RPS19, RPS2, RPS20, RPS21, RPS23, RPS24, RPS27, RPS27A, RPS29, RPS3, RPS3A, RPS6KA4, RPS6KB1, RPS6KB2, RRP1, RRP12, RRP7A, RRP9, RSRC2, RSRP1, RWDD3, RXRA, RXRB, S100A10, S100A13, S100A16, S100A4, S100A6, S100A8, S100A9, S100P, S100PBP, S1PR3, S1PR5, SAFB2, SANBR, SAP18, SC5D, SCAF4, SCAND1, SCGB1A1, SCGB3A1, SCPEP1, SCRG1, SDF2, SDF4, SDHAF1, SDHAF3, SDHB, SDHD, SDR39U1, SEC11C, SEC24B, SEC61B, SEC61G, SELENOK, SELENOW, SENP5, SEPHS2, SERF2, SERGEF, SERINC1, SERPINA1, SERPINE2, SERPINF1, SERPINH1, SERTAD1, SESN1, SESN2, SETDB2, SFRP2, SFRP4, SFT2D1, SGK1, SGMS1, SGO1, SH2B3, SH3BGRL3, SHKBP1, SHMT2, SHOC2, SIAH2, SIL1, SINHCAF, SIPA1, SIPA1L2, SIRT3, SKIL, SKP1, SKP2, SLC11A1, SLC14A1, SLC18B1, SLC1A5, SLC20A1, SLC20A2, SLC22A17, SLC24A4, SLC25A1, SLC25A19, SLC25A33, SLC25A4, SLC25A44, SLC25A5, SLC25A6, SLC26A2, SLC29A3, SLC2A3, SLC30A4, SLC30A7, SLC35B2, SLC35B4, SLC35E4, SLC35F5, SLC35G1, SLC38A1, SLC39A4, SLC39A6, SLC3A2, SLC40A1, SLC45A3, SLC75A1, SLC7A1, SLC7A5, SLC9A1, SLC9B2, SLF2, SLFN11, SLIRP, SLPI, SLTM, SLX9, SMAD4, SMARCA1, SMARCC2, SMCHD1, SMDT1, SMIM12, SMIM15, SMIM20, SMOC1, SMPDL3A, SMS, SNAI1, SNAI3, SNAPIN, SNRNP200, SNRPB, SNRPF, SNRPN, SNX3, SNX6, SOCS3, SOCS7, SOD2, SOD3, SORD, SOX15, SOX18, SOX4, SOX8, SP100, SPAG9, SPARC, SPATA13, SPATA33, SPATA6, SPDEF, SPG21, SPIDR, SPINT2, SPN, SPNS1, SPOCK1, SPON2, SPRY4, SPSB3, SPTAN1, SPTSSA, SRD5A2, SREBF2, SREK1, SRGAP1, SRGN, SRP68, SRPRA, SRPRB, SRRM2, SRSF2, SRSF5, SRSF7, SRSF9, SS18, SSB, SSBP4, SSH3, SSR4, SSRP1, SSU72, ST3GAL3, ST6GAL1, STAG1, STARD3, STAT5A, STEAP1, STEAP2, STIL, STING1, STK17A, STK17B, STK24, STK3, STMN1, STMP1, STRBP, STX10, STX8, STYXL1, SUCLG2, SUGP2, SUMO2, SUN2, SUPT4H1, SYDE1, SYNE2, TACSTD2, TADA3, TAF4B, TAF6, TAGLN, TAMALIN, TANK, TAP1, TAPBP, TASOR, TBC1D1, TBC1D15, TBC1D2, TBC1D2B, TBC1D7, TBC1D8, TBCC, TBL3, TBX2, TCF12, TCF25, TCHH, TELO2, TENT5C, TERF1, TERF2, TESC, TFB1M, TFE3, TGFB2, THBD, THSD4, THUMPD2, THUMPD3, TIAL1, TIMM17B, TIMM23, TIMP1, TIMP3, TIMP4, TIPARP, TM2D1, TM4SF1, TM9SF2, TM9SF3, TMBIM1, TMCO6, TMED2, TMED9, TMEM120A, TMEM138, TMEM141, TMEM14B, TMEM14C, TMEM160, TMEM178B, TMEM185B, TMEM218, TMEM229B, TMEM254, TMEM256, TMEM267, TMEM43, TMEM64, TMPRSS2, TMX2, TMX3, TNF, TNFAIP3, TNFRSF12A, TNFRSF14, TNFRSF1A, TNFRSF4, TNFSF13, TNFSF14, TNS1, TNS4, TOB2, TOMM22, TOP1, TPD52, TPI1, TPM2, TPM3, TPM4, TPP1, TPRA1, TPSAB1, TPSD1, TPT1, TRABD, TRAF3IP3, TRAF5, TRAM1, TRAPPC4, TRIB1, TRIM11, TRIM24, TRIM5, TRIM73, TRIM9, TRIP12, TRMT5, TSC22D1, TSC22D2, TSC22D3, TSEN34, TSFM, TSLIG3B, TSLIG3C, TSPAN8, TSPYL1, TSSC4, TSTD1, TTC5, TTLL7, TUBA1A, TUBA1B, TUBA1C, TUBA4A, TUBB2A, TUBB4B, TXN2, TXNDC11, TXNDC9, TXNIP, TYK2, TYMP, U2AF1L4, U2AF2, U2SURP, UAP1, UAP1L1, UBA52, UBA6, UBB, UBC, UBE2A, UBE2D4, UBE2F, UBE2Q2, UBE2S, UBL5, UBQLN2, UBTD1, UCKL1, UFC1, UGGT2, UPF3A, UPP1, UQCR10, UQCR11, UQCRFS1, UQCRQ, USP13, USP4, USPL1, UTY, VASN, VAT1, VDAC2, VEGFA, VIPAS39, VMA12, VMP1, VPS13D, VPS18, VPS26B, VPS35, VPS36, VPS37B, VPS4A, VPS51, VPS8, VSIG2, VSIR, VTI1B, VWA1, WARS1, WAS, WBP2, WFDC2, WNK1, WNK4, WNT16, WSB1, WTAP, XAB2, XCL1, XCL2, XPO7, XRCC2, YARS2, YBX1, YBX3, YEATS2, YEATS4, YIPF3, YPEL3, YPEL5, YWHAH, YWHAZ, ZBED1, ZBED5, ZBTB10, ZBTB20, ZBTB21, ZBTB43, ZBTB8A, ZC3H12A, ZC3H3, ZCCHC10, ZDHHC4, ZEB2, ZFAND2A, ZFAND3, ZFAND5, ZFC3H1, ZFP36, ZFP36L1, ZGPAT, ZMYM2, ZMYM3, ZMYM5, ZNF121, ZNF202, ZNF211, ZNF224, ZNF274, ZNF292, ZNF331, ZNF343, ZNF395, ZNF44, ZNF444, ZNF48, ZNF487, ZNF512, ZNF521, ZNF532, ZNF587, ZNF595, ZNF599, ZNF618, ZNF622, ZNF658, ZNF66, ZNF682, ZNF683, ZNF696, ZNF775, ZNF821, ZNF827, ZNF830, ZNF835, ZNF880, ZNHIT6, ZNRD2, ZP3, ZSCAN9, ZYX

Column: 13073_2021_885_MOESM7_ESM.xlsx-M-P1-gene
Genes (1932): A2M, AASDHPPT, ABCB8, ABCC9, ABHD5, ABLIM1, ABLIM3, ABO, ABRACL, ABT1, ACADS, ACAN, ACAT2, ACBD6, ACKR5, ACOT13, ACOT8, ACOX1, ACSL1, ACSL3, ACTA2, ACTB, ACTG1, ADAM19, ADAMTS18, ADGRE5, ADGRF5, ADGRG1, ADH5, ADIPOR2, ADK, ADRM1, AEBP1, AFTPH, AGFG2, AHCY, AHNAK, AHR, AHSA1, AIF1, AIMP2, AK2, AKNA, AKR1B1, AKT1, AKT3, ALDH1A1, ALDH1A3, ALDH3A2, ALDOA, ALG13, ALG3, ALG5, ALKBH7, ALOX5AP, AMFR, ANGPTL4, ANKDD1A, ANKEF1, ANKRD33B, ANKRD37, ANKRD40, ANP32A, ANP32B, ANXA1, ANXA2, ANXA5, ANXA6, ANXA7, AP1S1, AP1S2, AP3D1, APBB1IP, APOBEC3G, APOC1, APOE, APRT, AQP1, AQP3, ARC, AREG, ARF1, ARF4, ARFGAP3, ARGLU1, ARHGAP26, ARHGDIB, ARHGEF12, ARHGEF7, ARID1B, ARID5A, ARL1, ARL4A, ARL5A, ARL5B, ARL8B, ARMC6, ARMCX6, ARPC1A, ARPC2, ARPC3, ARPC5, ARRDC3, ASAH1, ASCC2, ATF3, ATIC, ATOSA, ATP1A1, ATP1B3, ATP2B1, ATP5F1A, ATP5F1B, ATP5F1C, ATP5F1E, ATP5MC2, ATP5MC3, ATP5MF, ATP5MK, ATP5PB, ATP5PD, ATP6AP2, ATP6V0B, ATP6V0C, ATP6V0D1, ATP6V1C1, ATP6V1F, ATP6V1G1, ATP8A1, ATRX, ATXN10, ATXN2, ATXN7L3B, AVPR1A, AZIN1, B2M, B3GNT7, B4GALT1, B4GAT1, BAALC, BACE2, BACH1, BACH2, BAG3, BAMBI, BASP1, BATF, BBLN, BBOF1, BBX, BCAP31, BCAS2, BCCIP, BCHE, BCL11B, BCL2A1, BCL3, BDH2, BDP1, BEX3, BGN, BHLHA15, BHLHE40, BICDL1, BIRC3, BLOC1S1, BLVRB, BMP2, BOP1, BPGM, BRAF, BRAP, BRD7, BRI3, BRK1, BRME1, BROX, BSG, BST2, BTF3, BTG1, BTG2, BTG3, BTN2A1, BUB3, BZW1, BZW2, C11orf58, C11orf96, C14orf119, C1QBP, C1QTNF3, C2CD4B, C6orf62, C8orf82, CABLES1, CACNA1A, CACYBP, CALCOCO1, CALD1, CALHM2, CALHM5, CALHM6, CALM1, CALM2, CALR, CAMKK2, CAMTA1, CAP1, CAPG, CAPN7, CAPZB, CARD11, CAV1, CBLB, CBX1, CBX3, CCDC117, CCDC124, CCDC191, CCDC3, CCL2, CCL3, CCL3L3, CCL4, CCL4L2, CCN1, CCN2, CCNC, CCNL1, CCR7, CCT2, CCT4, CCT5, CCT6A, CCT7, CCT8, CD14, CD19, CD1C, CD200, CD24, CD27, CD3D, CD3G, CD40, CD44, CD52, CD53, CD55, CD59, CD63, CD69, CD70, CD72, CD74, CD79A, CD81, CD83, CD9, CDC16, CDC37, CDC42, CDC42EP2, CDC42EP3, CDC5L, CDCA7L, CDH2, CDH6, CDK1, CDK17, CDK4, CDKN1A, CDT1, CEBPB, CEBPD, CELF2, CENPF, CENPP, CENPU, CENPV, CENPW, CFAP298, CFL1, CFLAR, CGAS, CHCHD2, CHD2, CHIC2, CHID1, CHMP1B, CHMP2A, CHORDC1, CHPF, CIAO2B, CIAPIN1, CINP, CISD2, CKS1B, CKS2, CLASRP, CLEC2B, CLIC1, CLIC4, CLK1, CLSPN, CLTA, CMPK1, CMTM4, CNN2, CNN3, CNOT11, CNOT6, CNP, CNST, COA3, COBLL1, COL15A1, COL18A1, COL1A2, COL20A1, COL5A1, COMMD5, COP1, COPS6, CORO1A, CORO1B, COTL1, COX16, COX4I1, COX4I2, COX5A, COX6A1, COX6B1, COX8A, COXFA4, COXFA4L2, CPNE3, CPSF6, CRABP1, CRABP2, CREB5, CREM, CRIM1, CRIP2, CROCC, CRTAM, CRTC3, CRYAB, CSRP1, CST3, CSTB, CTHRC1, CTNNBL1, CTNND1, CTSB, CTSD, CTSK, CTSL, CTSZ, CUTA, CWC27, CXCL13, CXCL2, CXCL3, CXCL8, CXCR4, CYB561, CYBA, CYLD, CYP1B1, CYP4X1, CYREN, CYSTM1, DAB2, DAD1, DBI, DBN1, DCAF6, DCT, DCTN1, DCTN5, DDA1, DDAH1, DDAH2, DDB1, DDIT3, DDIT4, DDOST, DDR1, DDR2, DDT, DDX18, DDX21, DDX3Y, DDX6, DECR1, DEDD2, DEF6, DEGS1, DEK, DENND4A, DGKE, DHX29, DHX30, DKK1, DLC1, DLX1, DMAC1, DNAJA1, DNAJA2, DNAJA4, DNAJB1, DNAJB4, DNAJB6, DNAJB9, DNAJC15, DNAJC24, DNASE2, DNTTIP2, DOK2, DONSON, DPY30, DRAM2, DRG2, DSE, DTYMK, DUSP1, DUSP10, DUSP2, DUSP4, DUSP5, DUSP6, DUT, DYNC1LI2, DYNLL1, DYNLT1, EBF2, ECE2, ECHDC1, ECHS1, EDNRB, EEF1A1, EEF1B2, EEF1D, EEF1G, EEPD1, EFHD2, EGFL7, EGFL8, EGR1, EGR2, EGR3, EGR4, EHD1, EHD2, EHMT2, EI24, EID1, EIF2S2, EIF3A, EIF3H, EIF3I, EIF3K, EIF3L, EIF4A2, EIF4A3, EIF4B, EIF4E, EIF4E2, EIF4EBP2, EIF4G3, EIF5, EIF5A, EIF5B, EIF6, ELF1, ELF2, ELK3, ELOB, ELOVL1, EMC3, EMC4, EMC7, EML1, EMP1, EMP2, EMP3, ENAH, ENC1, ENO1, ENO2, ENPP2, ENTPD1, EOLA1, EOLA2, EPAS1, EPB41L1, EPHB3, EPHB4, ERBB3, EREG, ERF, ERH, ERICH1, ERN1, ERO1B, ERRFI1, ESD, ESF1, ESYT2, ETS1, EVL, EXOC6, EXOG, EXOSC10, EXOSC3, EXOSC4, EXOSC5, EZH2, EZR, F13A1, F2R, F2RL2, FABP3, FABP5, FAHD2B, FAM131A, FAM13C, FAM171A1, FAM177A1, FAM199X, FAM222B, FAM53C, FAM89A, FANCI, FASN, FAU, FBH1, FBLIM1, FBLN1, FBXO22, FBXO31, FBXO38, FBXW2, FCER2, FCGR3A, FCRLA, FDFT1, FDPS, FERMT3, FHL5, FILIP1L, FIRRM, FIS1, FKBP11, FKBP3, FKBP4, FKBP7, FLII, FLOT2, FMN1, FN1, FNBP1L, FNDC3B, FNIP2, FOLR2, FOS, FOSB, FOSL2, FOXC1, FOXJ3, FRMD3, FRMD6, FRZB, FSCN1, FTH1, FTL, FUNDC2, FXYD5, FYB1, FYRD1, FZR1, G0S2, G3BP1, GABARAPL2, GADD45B, GADD45GIP1, GALNT6, GAPDH, GATA3, GATM, GCH1, GCSH, GDF15, GDI1, GEM, GET3, GFPT1, GGNBP2, GGT5, GHITM, GIMAP1, GIMAP7, GJA1, GK, GLA, GLRX2, GLS, GLT8D1, GLUD1, GMEB1, GMFG, GNA13, GNAI2, GNAS, GNG11, GNG12, GNG2, GNG5, GNPDA1, GON7, GOPC, GORAB, GOT1, GPAA1, GPBP1, GPC1, GPCPD1, GPI, GPM6B, GPNMB, GPR176, GPR18, GPR183, GPR65, GPX1, GPX3, GPX4, GRHPR, GRINA, GRN, GRSF1, GSN, GSTK1, GSTM3, GSTP1, GTF2A2, GTF2B, GUCY1A1, GUCY1A2, GUK1, GUSB, GYPC, GZMK, H1-10, H1-4, H2AC6, H2AZ1, H2AZ2, H2BC12, H2BC21, H3-3A, H3-3B, H4C3, H6PD, HADHA, HARS2, HAX1, HBEGF, HCLS1, HDAC1, HDAC2, HDAC9, HDHD5, HEG1, HELZ, HES1, HES4, HEY1, HIC1, HIGD1B, HIGD2A, HINT1, HIPK1, HIPK3, HIVEP2, HLA-A, HLA-B, HLA-C, HLA-DMA, HLA-DMB, HLA-DOB, HLA-DPA1, HLA-DPB1, HLA-DQA1, HLA-DQB1, HLA-DRA, HLA-DRB1, HLA-DRB5, HLA-E, HLA-F, HM13, HMCES, HMG20A, HMGA1, HMGB1, HMGB2, HMGB3, HMGCS1, HMGN2, HMOX1, HNRNPA0, HNRNPA1, HNRNPA2B1, HNRNPC, HNRNPM, HNRNPR, HNRNPU, HOPX, HOXB8, HOXB9, HPGD, HSD17B10, HSD17B12, HSP90AA1, HSP90AB1, HSP90B1, HSPA12B, HSPA1A, HSPA1B, HSPA4, HSPA5, HSPA6, HSPA8, HSPB1, HSPBP1, HSPD1, HSPE1, HSPG2, HSPH1, IAH1, ICAM1, ID1, ID2, ID3, ID4, IDH2, IER2, IER3, IER5, IFIT3, IFITM1, IFITM2, IFITM3, IFNG, IFRD1, IFT20, IFT43, IGFBP2, IGFBP4, IGFBP5, IGFBP7, IGLL5, IGSF6, IL10, IL16, IL1B, IL2RA, IL2RG, IL7R, ILF2, ILF3, ILK, IMP3, INHBA, INHBB, INIP, INKA2, INPP5D, INTS6, INVS, IP6K2, IPO9, IRAG1, IRF1, IRF2BP2, IRF7, IRF8, IRS2, ISG15, ISG20, ISYNA1, ITGA6, ITM2B, ITM2C, ITPRID2, IVNS1ABP, JMJD1C, JMJD4, JMJD8, JMY, JPT1, JUN, JUNB, JUND, KALRN, KANSL1, KCNJ8, KCNK6, KCNN3, KDELR2, KDM1B, KDM2A, KDM5B, KDM6A, KDM6B, KHK, KIAA1191, KIF17, KITLG, KLF10, KLF2, KLF3, KLF4, KLF5, KLF6, KPNA1, KPNA2, KRT10, KRT18, LAGE3, LAMP1, LAMP5, LAMTOR1, LAMTOR2, LAMTOR4, LAMTOR5, LAP3, LAPTM4A, LARP1, LATS1, LATS2, LBH, LCP1, LCP2, LDHA, LDHB, LDLR, LEF1, LEPR, LGALS1, LGALS3, LGALS9, LIMA1, LIMS1, LIPA, LITAF, LMAN1, LMAN2, LMNA, LMNB2, LPCAT3, LPIN1, LPP, LRIF1, LRP11, LRPAP1, LRRC28, LRRFIP1, LRSAM1, LSM12, LSM2, LSM3, LSM7, LSP1, LST1, LTB, LTBP1, LTBR, LTN1, LTO1, LUC7L2, LXN, LY6H, LY9, LYN, LYST, LZTFL1, MACF1, MACO1, MACROH2A2, MAD2L1, MAD2L2, MAF1, MAFB, MAGED1, MAGED2, MAGEF1, MAGI1, MAGOH, MALT1, MAN1A1, MAP1B, MAP2, MAP3K7CL, MAP3K8, MAP4K5, MAP9, MAPK11, MAPKAPK2, MARCKS, MARCKSL1, MBNL1, MBNL2, MCAM, MCL1, MCM7, MCUR1, MDFI, MDH1, MDH2, MDK, MDP1, MEA1, MECP2, MED18, MEF2C, MEST, METRNL, METTL16, METTL23, METTL26, MEX3A, MFAP2, MFGE8, MFSD12, MGAT1, MGAT4A, MGMT, MGP, MGST1, MGST3, MIA3, MICOS10, MICOS13, MICU3, MID1IP1, MIDN, MIF, MITF, MKS1, MLANA, MLF1, MLLT11, MLPH, MMP11, MMP2, MOB3A, MOGS, MORF4L2, MOXD1, MPHOSPH8, MPRIP, MPZ, MRFAP1, MRPL14, MRPL16, MRPL18, MRPL3, MRPL36, MRPL48, MRPL51, MRPS11, MRPS15, MRPS18B, MRPS21, MRPS35, MSANTD3, MSN, MT-ATP6, MT-ATP8, MT-CO1, MT-CO2, MT-CO3, MT-CYB, MT-ND1, MT-ND2, MT-ND3, MT-ND4, MT-ND4L, MT-ND5, MT-ND6, MT1E, MT1F, MT1X, MT2A, MTCH1, MTDH, MTR, MTSS1, MVB12A, MVB12B, MVD, MX2, MXD1, MYADM, MYBL2, MYC, MYDGF, MYH11, MYH9, MYL12A, MYL12B, MYL6, MYL6B, MYL9, MYLIP, MYO7A, MZT1, NAA20, NAA50, NABP1, NACA, NADK, NAF1, NAMPT, NANS, NASP, NBEAL1, NBPF1, NCBP2, NCF1, NCLN, NCOA1, NCOA4, NCSTN, NDN, NDRG1, NDUFA10, NDUFA2, NDUFA8, NDUFAB1, NDUFB10, NDUFB11, NDUFB9, NDUFC1, NDUFS2, NDUFS3, NDUFS5, NDUFS6, NDUFV2, NECAP2, NEDD8, NEDD9, NEU1, NFAT5, NFATC2, NFE2L2, NFIL3, NFKB1, NFKBIA, NFKBID, NFKBIE, NFKBIZ, NGFR, NHP2, NIBAN3, NID1, NINL, NIPSNAP1, NKAIN4, NKTR, NME2, NME3, NME4, NOAZFP, NOL7, NOP58, NOSIP, NOTCH3, NPC2, NPIPB5, NPLOC4, NPM1, NPNT, NPTN, NR2F2, NR4A1, NR4A2, NR4A3, NRCAM, NREP, NRN1, NRP1, NRP2, NSF, NSFL1C, NSMCE4A, NSMF, NSUN2, NSUN6, NT5C3A, NTRK2, NTS, NUCKS1, NUCLEOLIN, NUDC, NUDT4, NUPR1, NUTF2, NXPH4, NXT1, OAZ2, ODC1, ODR4, OFD1, OGN, OLR1, OPN3, ORAI2, OSER1, OST4, OSTC, OSTF1, OSTM1, OTUD1, OXLD1, P2RY8, PACC1, PAG1, PAGE5, PAGR1, PAICS, PAK1, PAK1IP1, PALD1, PAPOLA, PAPSS1, PARK7, PARM1, PARP1, PARP14, PARVB, PARVG, PASK, PAXX, PBRM1, PCBP1, PCDH9, PCMTD1, PCMTD2, PCOLCE, PCSK1N, PCYOX1, PDCD1, PDCD5, PDGFD, PDGFRB, PDHB, PDIA3, PDIA6, PDK4, PDLIM2, PDLIM4, PEA15, PEAK1, PEBP1, PELI1, PELP1, PEPD, PES1, PFDN5, PFN2, PGAM1, PGD, PGK1, PGM1, PGRMC2, PHACTR1, PHACTR2, PHAX, PHB1, PHF1, PHF20, PHF5A, PHF6, PHGDH, PHLDA1, PHLDA2, PHLDA3, PHPT1, PHYKPL, PIAS1, PID1, PIK3C3, PIK3CB, PIK3IP1, PIM2, PIM3, PKHD1L1, PKM, PKN1, PLA2G4C, PLAGL2, PLAU, PLCXD3, PLEK, PLEKHA5, PLEKHB2, PLIN3, PLK2, PLK3, PLOD3, PLP1, PLP2, PLS3, PLTP, PLXDC2, PMAIP1, PMEL, PMEPA1, PMPCB, PNPLA2, PNPLA6, PNPT1, PNRC1, POLD2, POLR1A, POLR1C, POLR1H, POLR2E, POLR2F, POLR2K, POLR3D, POP5, POSTN, PPDPF, PPFIBP1, PPHLN1, PPIA, PPIB, PPID, PPIH, PPM1K, PPP1CA, PPP1CB, PPP1R10, PPP1R14B, PPP1R15A, PPP1R15B, PPP1R2, PPP2CA, PPP2R1A, PPP4C, PPP4R2, PRAME, PRCP, PRDM1, PRDM2, PRDX1, PRDX2, PRDX5, PRDX6, PRELID3B, PRKAR2A, PRMT1, PRMT9, PRNP, PRP4K, PRRX1, PSAP, PSMA4, PSMA5, PSMA7, PSMB1, PSMB10, PSMB2, PSMB3, PSMB5, PSMB6, PSMB7, PSMB8, PSMB9, PSMC2, PSMC3, PSMC4, PSMD12, PSMD13, PSMD2, PSMD3, PSMD4, PSMD8, PSME1, PSME2, PTGDS, PTGES2, PTGES3, PTK2, PTMA, PTMS, PTP4A2, PTPN22, PTPN6, PTPRC, PTPRE, PTPRG, PTPRZ1, PTTG1, PUF60, PURA, PVR, PXDC1, QKI, RAB11B, RAB11FIP1, RAB13, RAB14, RAB1A, RAB20, RAB34, RAB3C, RAB43, RAB5IF, RAB6A, RAB7A, RABAC1, RABEP1, RABGGTA, RAC1, RAC2, RACK1, RAD23A, RALA, RALGAPB, RAN, RANBP1, RANBP2, RAP2A, RAPGEF1, RARB, RASGEF1B, RASIP1, RASSF10, RBBP4, RBBP6, RBCK1, RBIS, RBKS, RBM39, RBM42, RBM8A, RBP1, RCN2, REL, RELB, RELN, RELT, RERE, RGCC, RGS1, RGS10, RGS19, RGS2, RGS20, RHBDD1, RHBDD2, RHOB, RHOBTB3, RHOC, RHOH, RHOQ, RHOU, RIGI, RIPK2, RMP64, RNASE1, RNASE6, RNASEH2A, RNASET2, RNF115, RNF125, RNF130, RNF166, RNF216, RNF26, RNF5, RNGTT, RNH1, RNMT, RNPEP, RNPS1, RO60, ROCK1, RORA, RPAIN, RPL10, RPL10A, RPL11, RPL12, RPL13A, RPL14, RPL15, RPL17, RPL18, RPL19, RPL21, RPL22L1, RPL23A, RPL24, RPL27A, RPL29, RPL3, RPL30, RPL36, RPL36A, RPL36AL, RPL37, RPL37A, RPL38, RPL39, RPL4, RPL41, RPL5, RPL6, RPL7, RPL7A, RPL7L1, RPL8, RPL9, RPLP0, RPN1, RPN2, RPS10, RPS12, RPS15A, RPS16, RPS17, RPS2, RPS20, RPS21, RPS23, RPS25, RPS26, RPS27, RPS27L, RPS29, RPS3A, RPS4X, RPS4Y1, RPS5, RPS6, RPS6KA3, RPS6KA4, RPS6KB1, RPS7, RPS8, RPS9, RRAGA, RRAS, RRP1, RSBN1L, RSL1D1, RSRC2, RSRP1, RTRAF, RUNX1, RUNX3, RYBP, S100A1, S100A10, S100A11, S100A13, S100A16, S100A4, S100A6, S100A9, S100B, S1PR1, SAMSN1, SAP18, SARAF, SAT1, SAV1, SAYSD1, SBDS, SC5D, SCAND1, SCARB2, SCD, SCMH1, SCML1, SCRG1, SDC2, SDCBP, SDF2L1, SDHC, SEC11A, SEC11C, SEC13, SEC31A, SEC61B, SEL1L3, SELENOK, SELENOM, SELENON, SELENOP, SELENOS, SELENOT, SELENOW, SELL, SENP7, SERBP1, SERINC3, SERPINB9, SERPINE2, SERPINF1, SERPING1, SERPINH1, SERTAD1, SESN3, SESTD1, SETD3, SF1, SF3B4, SF3B6, SFRP1, SGCE, SH2B3, SH3BGRL3, SHE, SHISA2, SHMT2, SIK2, SIN3B, SINHCAF, SKP1, SLC10A3, SLC12A7, SLC20A1, SLC25A1, SLC25A3, SLC25A39, SLC25A4, SLC25A5, SLC25A53, SLC26A2, SLC2A11, SLC2A3, SLC30A9, SLC35F6, SLC37A3, SLC38A2, SLC3A2, SLC40A1, SLC5A3, SLC7A2, SLC7A5, SLITRK6, SMAD3, SMAD5, SMAD7, SMARCC1, SMARCC2, SMARCE1, SMCHD1, SMURF1, SNAI1, SNAP23, SNAP29, SND1, SNRNP48, SNRPA, SNRPB, SNRPC, SNRPD1, SNRPD2, SNRPD3, SNRPE, SNTB2, SNU13, SNX12, SNX2, SNX3, SNX6, SNX9, SOCS1, SOCS2, SOCS3, SOD1, SOD3, SORBS2, SORT1, SOS2, SOSTDC1, SOX11, SOX18, SOX4, SP3, SPAG7, SPAG9, SPARC, SPARCL1, SPATA6L, SPCS2, SPEN, SPNS2, SPON2, SPOP, SPP1, SPPL3, SPRY1, SPRY4, SPTBN1, SQLE, SQSTM1, SRC, SRGAP3, SRI, SRP14, SRP54, SRP9, SRPRA, SRPRB, SRPX, SRRM2, SRSF2, SRSF3, SRSF4, SRSF7, SRSF8, SSB, SSBP1, SSBP4, SSH2, SSNA1, SSR2, SSR4, STAB2, STAMBP, STAT1, STAT3, STIP1, STK17A, STK39, STK4, STMN1, STMP1, STOM, STOML2, STOX2, STRAP, STT3A, STX11, STX5, STXBP1, STXBP3, SUB1, SUGT1, SULF2, SUMO1, SUMO2, SYAP1, SYNGR2, SYNPO2, TACC1, TAGAP, TAGLN2, TALDO1, TAMALIN, TANK, TAOK1, TAOK2, TAOK3, TAP1, TBC1D7, TBC1D9, TBCB, TBCD, TBX2, TC2N, TCEAL9, TCF19, TCF4, TCF7L2, TCP1, TDO2, TDRP, TERF1, TESC, TEX30, TEX9, TFG, TFPI, TGFB1, TGFBI, TGFBR2, TGIF1, THAP11, THBS2, THBS4, THEMIS2, THOC7, THRAP3, THY1, TIFA, TIGIT, TIMM13, TIMM17B, TIMMDC1, TIMP1, TIMP2, TIMP3, TINAGL1, TIPARP, TIPRL, TKT, TLCD3A, TLE3, TLN1, TM9SF2, TM9SF3, TMBIM6, TMED2, TMED5, TMED7, TMED9, TMEM109, TMEM14B, TMEM14C, TMEM158, TMEM176B, TMEM208, TMEM230, TMEM47, TMEM50A, TMEM69, TMF1, TMPO, TMSB10, TMSB15A, TMSB4X, TMX4, TNF, TNFAIP1, TNFAIP2, TNFAIP3, TNFRSF12A, TNFRSF13B, TNFRSF1B, TNFRSF9, TNFSF13B, TNFSF14, TNK2, TOMM7, TOP1, TOPORS, TP53BP1, TPBG, TPI1, TPK1, TPM2, TPP1, TPR, TPT1, TRAF1, TRAF3, TRAF4, TRAM1, TRAPPC1, TRERF1, TRIM28, TRIM56, TRIP4, TRNAU1AP, TRPC4AP, TRUB2, TSC22D1, TSC22D3, TSPAN7, TSPYL2, TSTD1, TTC21B, TUBA1A, TUBA1B, TUBA1C, TUBA4A, TUBB, TUBB2A, TUBB2B, TUBB4B, TUBG1, TUFM, TULP3, TXNDC17, TXNDC5, TXNIP, TXNL1, TYMP, TYMS, TYR, UAP1, UBA1, UBA52, UBALD2, UBB, UBC, UBD, UBE2B, UBE2C, UBE2D3, UBE2E3, UBE2H, UBE2I, UBE2J1, UBE2L3, UBE2L6, UBE2N, UBE2S, UBE2T, UBIAD1, UBL3, UBLCP1, UBR1, UBXN1, UBXN4, UCHL1, UFC1, UFD1, UFL1, UGCG, UHRF1, UHRF2, UNC5B, UQCR10, UQCRC1, UQCRH, USE1, USF3, USP11, USP13, USP15, USP16, USP36, USP37, VARS1, VASN, VASP, VAT1, VCAN, VCL, VDAC2, VEGFA, VGF, VIM, VMP1, VPS16, VPS26B, VPS28, VPS29, VPS35, VPS36, VPS4A, VPS72, VSIR, WAS, WDFY1, WDR26, WDR45, WDR45B, WDR74, WDR83OS, WDR86, WSB1, WTAP, WWTR1, XAB2, XAF1, XCL2, XPO1, XRCC5, XRCC6, YBX1, YBX3, YIPF3, YIPF6, YPEL2, YPEL5, YTHDC1, YWHAB, YWHAE, YWHAH, YWHAQ, ZBED11, ZBTB10, ZBTB38, ZC2HC1A, ZC3H12A, ZC3H6, ZC3HAV1, ZCCHC3, ZDHHC3, ZEB2, ZFAND2A, ZFAND5, ZFP36, ZFP36L1, ZNF106, ZNF121, ZNF141, ZNF22, ZNF24, ZNF322, ZNF331, ZNF428, ZNF432, ZNF503, ZNF573, ZNF581, ZNF589, ZNF667, ZNF704, ZNF749, ZNF76, ZNF766, ZNF84, ZNG1A, ZNHIT1, ZNHIT2, ZSCAN18, ZSCAN26, ZSCAN31
